Paper: PMC9164052
Source: Rummagene, which extracts columns of genes from supplementary tables. Genes are given as human symbols even where the study used another organism, and not in the table's order.

Column: cimb-44-00145.nxml--Receptor_Symbol
Caption: H Member 3, PPARγ (Peroxisome Proliferator-Activated Receptor gamma), and TRAF1 (TNF receptor-associated factor 1) (**Table 5**)  Summarized binding affinities of punicalaginCD36TLR4MSR1LRP1NR1H3TRAF1PPAR-γ
Genes (6): CD36 LRP1 MSR1 NR1H3 TLR4 TRAF1
